Paper: PMC5073992 (part 1 of 4)
Gene lists read by software from the paper's tables and supplementary files (Rummagene). Names were converted to human gene symbols, whatever the organism studied; row order is not kept.

Column: 12859_2016_1219_MOESM2_ESM.xlsx-238-Gene_Name; 12859_2016_1219_MOESM6_ESM.xlsx-Sheet1-Gene_Name
Genes (156): ERBB3, USP13, ZFHX3, LBR, BTNL9, CBX2, DIPK2A, FURIN, ABCA3, AGPAT1, SYT14, ST3GAL1, TUBE1, MYOM2, MME, ATXN7L1, FGF2, GLB1L2, FMR1, AR, LRP1B, PARD6G, HSD17B1, XYLB, FBXL2, ATN1, PHLDB1, COTL1, NDFIP2, BBOF1, NBEA, AKR7A2, PCSK1N, FGF13, RMND5A, HECTD2, DCBLD1, RERE, GRHL2, SVIL, TMEM170B, KLHL14, CIBAR1, UGT1A1, FGFR3, RMND1, THUMPD1, AGO3, RBPMS, CENPL, NIBAN2, HID1, PRRG1, DCTD, OPN3, FZD6, SLC39A11, KIF13B, ZNF35, GPR143, KIAA1328, TMEM140, SUSD1, MPZL1, CDC14A, FMNL3, CYRIB, ENG, PTK6, PADI2, YKT6, PPARGC1B, CECR2, ZNF362, CHD3, KLHL23, GJD3, AP3D1, PIK3R3, PWWP2A, FOXP1, CTNNBIP1, ADCY4, RASSF2, PDXP, PTCD3, LAMA5, SC5D, DTNA, CCDC50, PKD2, EID2B, CIDEB, LRP11, MTARC2, OLFML2A, TNPO2, ANTXR1, PDLIM5, CCDC8, GRIK2, NAV1, CYTH3, SLC18B1, RGL2, MPP2, ESPL1, FBXO10, SGCE, PLCL2, KIAA1671, PDLIM2, ZDHHC1, SETD5, CD3E, DCDC2, RAPGEF3, DCAF11, ARAF, MTHFD1, ABCA13, PIK3C2A, STK4, PRKCZ, FTCD, ABI2, IVD, PARVA, KCTD15, GRHPR, TMEM169, HSPA12A, ADRA1B, SFXN2, POU6F1, DPH3, PPT2, PTTG1IP, TRIM5, ANXA3, BRIP1, ODF2L, ITPKB, RABGAP1L, SLC26A2, CABIN1, AHI1, OGFOD1, RAP1GAP2, SNX18, SRGAP3, HS1BP3, RAD18, RETSAT, MYO5B, QPRT

Column: 12859_2016_1219_MOESM1_ESM.xlsx-BLCA-mRNA
Genes (494): COXFA4, SKIC3, CUL5, TPCN2, TDRD3, RRM2B, TAOK1, SYTL1, RSF1, HECTD4, CASP8AP2, ECPAS, SAXO6, WDR35, NIPSNAP2, MKX, PLEKHA5, EIF5, NECAB1, ALDH5A1, PCDH7, BLTP3B, TTLL7, SLC25A4, ZNF532, SDC2, TYW3, SMPD2, SOCS7, KCNA6, KIAA1586, MSN, DCUN1D2, PHF20, TAB3, FAM110B, GSTM3, SUPT16H, SYT11, NOVA1, GID4, MKRN2, ZCCHC14, LRCH2, FYN, TRPC4, REV3L, TBC1D19, PTGER3, KIF27, TNS4, PCM1, C1orf116, COX11, PKDCC, GPR135, RPRD1A, DCAF10, PRELID3A, ULK2, CARD6, FUBP3, FAM204A, CSF1, IQSEC1, TRAPPC6B, TMEM35A, CFAP91, VLDLR, ASIC3, DYNC1I1, TRIM29, CAMTA1, ZNF470, RRAGD, PRPF39, KIFBP, TPO, TECPR2, DYNC2I1, TRIM62, MAPDA, RAMAC, JCAD, MECP2, API5, NT5DC3, MTERF2, TP63, SEC63, BNC2, USP16, PBX3, XK, RTL6, RTL5, TUBE1, MRPS10, LRPPRC, PALM, RERG, LIN52, STRN3, CERK, SNX29, CPSF7, ASL, TMEFF1, TLCD4, GAL3ST1, MED13L, IPO8, GRB10, CAMK1, REEP1, MLH3, SHC4, SHPRH, AKT3, ZNF354C, RALGPS1, DNAJC25, HS1BP3, CNTLN, WRN, SEMA3F, CCDC25, LYPLA2, REEP2, KLHL42, PPM1A, SAMD14, TNPO2, UBQLN1, FGL2, PHF10, KLHDC10, GPAM, EML1, RAF1, CCDC50, CD99L2, RELCH, FRA10AC1, EGLN1, GNAZ, HIF1AN, DLGAP4, MAPRE1, DOK6, PRDM11, MYSM1, MED22, ARB2A, PCGF6, FBXW11, UBR7, DNAJC6, FNDC5, PPP1CB, GNA11, CCDC107, TXLNA, TACC1, ZHX3, PTP4A1, FOXP2, ZDHHC17, GPATCH2L, STXBP6, RNGTT, EXOC5, TMC6, PDPR, ARNT2, RHOD, ASB1, DMXL1, SLC25A36, ZNF660, DNAJC15, TNKS, CHCHD3, DDX24, ARL10, CAPN7, PCDH9, RASA3, SPOPL, NFYB, ANK2, TNIK, TMEM9B, ZNF605, ZC3H13, AGO3, ZNF382, RUFY3, PCGF5, PRSS23, TUB, SOCS5, MAP3K20, PTPN11, COQ7, CAPZB, NEGR1, ZNF407, SPIRE1, QKI, STK33, INPP4A, C5orf24, DDHD2, DCLK2, RAB11FIP2, CRTC1, MTMR7, EML5, AK9, TAF5L, TMEM51, KCTD15, HSPA2, MTR, FGFR3, SDC1, SCAMP2, MAPRE2, POTEF, RPP14, ARHGAP5, MTX3, RERE, BACE1, FGD6, DHX57, FBXL7, ROCK1, TSPAN1, KCNN4, PACRGL, MTMR12, PIK3C2A, FYTTD1, C11orf58, PKM, TAF1, PSMC6, SPTB, ZNF84, LONRF2, VPS13B, MRPL35, NAP1L1, NOL4, KMT2A, INAVA, SGCB, AGK, ME2, TRPC3, RNF10, SGTB, CELF1, DCHS1, PRKN, CEP126, USP13, CASP9, BAIAP2, HNRNPUL2, SBNO1, EIF5A2, PARVB, DENND5A, ATG2B, LYRM9, CDV3, PKNOX1, ZNF292, ABI2, SFT2D1, FAM219A, COPS6, GOLGA7, GLIS3, ACOT9, DCLK1, TSEN2, JAM3, TRIM44, PHIP, PHF21A, SMAD3, ACTR1A, KLF5, PLD6, METAP2, PALM2AKAP2, GNAQ, CPLANE1, KLC1, RGN, CNNM1, TEAD1, DDX51, EPM2A, CNBP, MPZL2, RIC8B, SRRM2, ACAT1, PRKAA2, SCN7A, NEDD4, KCTD7, TMEM63B, EP400, KCNK3, SMG5, FAM124A, HBS1L, MLXIP, ZNF445, DCAF5, ARHGAP33, NEURL1, NAA30, EDRF1, UHRF2, TIPRL, MAGI2, PELI3, IARS1, SMAD5, PREPL, SOBP, DYSF, ANO5, USP45, ADGRL1, RBBP6, MTMR9, DDX6, DENND5B, PPP1R3E, MCPH1, AMOTL1, TACSTD2, RUNX1T1, DST, SPAG8, SPATA21, ARHGEF10, WWOX, SETBP1, PRKAR1B, TWSG1, STXBP1, ATG4D, AFF3, PPP2R5C, UBXN7, KHDRBS3, IFT74, LRRC58, REEP3, PCNX1, BCAP29, SNPH, WDR17, TRPC1, CNOT4, KATNAL1, DNAJC18, JMY, BRPF3, XPO7, ADAM11, ASIC1, NBEA, FAM161B, POPDC1, GEMIN5, LAMB3, UBE2V2, KCMF1, PDLIM5, MAPK8IP1, SETD5, NUBPL, KLHL4, NFATC4, RNF180, MAP3K15, ZNF333, GARNL3, PDHA1, UPF3B, KLF12, TCOF1, PARP1, PRKCZ, JUP, HUWE1, HACE1, USP37, SEC31B, ZNF519, ATN1, SYNJ2BP, ZSCAN23, ZNF614, TBC1D12, PITPNM2, EPHA7, BBOF1, RNASEH1, NDFIP2, PPP2R5E, PPP4R3B, CCDC149, APC, GJC1, OSTM1, ESYT2, UTP11, ZFPM2, GZF1, CAPRIN2, NAA25, SCML1, CAPS2, GTF2H5, FAM168B, AHI1, SMCR8, KIF1B, FOXA1, DDHD1, UCK1, PLCB4, LPL, CASP10, ITSN2, PIEZO1, ARHGEF37, RPS6KL1, DSEL, NDUFA6, THUMPD1, ANKHD1, JRK, BCAT1, RNMT, IPO5, SSBP2, CAND2, PTPN21, CHUK, TMEM170B, ASXL3, HINT3, DSCAML1, CPEB1, AKR1D1, MAP1B, ANKRD52, SMAD9, PPP1R16A, FAM53C, OSBPL8, SLC2A13, SLC25A46, DTNA, NIPSNAP3B, NAV1, FNIP1, CIPC, KDM3B, MAPK4, SNAPC3, IGSF21, ZNF516, MPDZ, RIC3, SGCE, NFIB, ZNF577, FAM149A, SIRT1, ID1, SACK1H

Column: 12859_2016_1219_MOESM1_ESM.xlsx-HNSC-mRNA
Genes (2194): KDR, THUMPD1, CIBAR1, SORT1, UBL4A, LDLRAD2, GOLGA1, PROC, CKS2, TSPOAP1, PODNL1, PPP1R3B, DMD, COXFA4L3, IFT70A, MIB1, CNNM2, RTN4R, GATB, AP1AR, MINK1, NUP43, FBXO2, DSC3, NMNAT1, ITGAE, AVPR2, ZNF329, LZTS1, ORC6, LMTK1, ACVR2B, DNAJB2, BTG2, USP6NL, ATR, PPP2R1A, ULK3, NR1H2, RASSF6, CAV3, INAVA, DNAJC21, PPP1R9B, DHX37, FCRL6, MYOF, TRIM29, PHYHIPL, LHPP, KMT5A, PHF12, ATP8B1, TM4SF19, PHYHIP, PITX1, FECH, FAHD2A, RFX7, DEPDC4, PTAFR, SLC26A2, FDXACB1, TBC1D13, F5, RUMY4, FCER1A, WDR19, C1orf21, TIMM44, ZNF529, WDTC1, TUBB, ZNF263, SMIM19, NECAB1, POC1A, ARK2N, PTPRN2, ZXDA, DIP2A, ITIH5, ANTXR2, FRMD1, PAX6, CCDC177, MBLAC2, WDR76, CD36, NPM1, FURIN, MRPL19, IL4R, TMEM79, KYAT1, ZKSCAN2, LIMA1, CLEC16A, ITGB7, LSG1, TAF1A, RPS6KL1, RNF144B, ENPP5, MIPOL1, KLHL32, MPZL1, CHCHD6, A2ML1, APBB2, TMEM184A, PIAS2, ZDHHC23, SCAMP5, PRDX3, DEFB1, DNAJC9, ARSK, ACADL, ALG2, TBC1D9B, PC, PPP1R13L, UCKL1, GRB2, MTERF4, MBNL1, TPM4, BNIPL, GNG7, PPM1K, ABCD2, TYMS, FEM1C, CHODL, SCD5, MAPK8IP1, DDAH1, ZNF282, THEM6, PARP8, NRBP1, SYPL1, RFC3, PRXL2B, TBL2, DNM1L, ACTC1, B3GAT1, C3orf70, CIRBP, CECR2, CLK4, NIBAN2, TMEM268, XK, RUFY3, ZNF483, TNFAIP1, UCK2, NPTN, PLXND1, VIT, ZNF33A, FAM149B1, PLXNB3, FBXO45, TRMT61A, BARD1, SEPHS1, RANBP17, BTK, KLHL23, ZNRF3, MICAL2, KRT5, EIF4B, ELL2, MTERF2, ZNF639, ERO1B, ANKRD13D, TBL1X, PNPLA7, L1TD1, PVR, BSN, ID4, ALG10B, HBS1L, GNPTAB, ERLIN2, NRP1, KIF11, REPIN1, RAB14, ZBED3, MMAA, CENPO, BAZ2A, ZSCAN22, GSTM3, LYRM2, GK5, GOSR1, MMACHC, RNF157, GORASP1, CEP63, N4BP3, PLEKHB2, ABCF2, HACD3, CYP39A1, ZNF473, DLL4, TBL1XR1, NCOA1, APLNR, ITPKB, SEMA4B, CTDSPL2, KIF18A, ALG10, RAP2B, COL4A1, MTR, EPM2AIP1, UBE2R2, NOC3L, PUM2, TPRG1, N4BP1, CLN5, BUD13, NCOA3, EDN3, ARID4B, ASB7, ECHDC1, CNTD1, PSAT1, PCDH7, PI4K2A, VAMP1, RUFY1, SMYD4, CUL2, WDSUB1, KLHL6, INTS7, PRMT2, TAX1BP3, PRRG1, C22orf39, BUB1, PLCL2, TFR2, MCM2, HMCES, RBMS1, NECTIN3, UVRAG, MINDY1, CDADC1, TENM4, SLC37A2, PLB1, STAMBPL1, PLD6, KRT6A, RAE1, ALDH1A3, CD79B, PHKA1, GNB1, NIFK, EXOSC3, ATXN1, NCLN, SLC25A3, ARVCF, IRAK1BP1, ENDOD1, CENPE, CMTM4, BSDC1, IL20RA, ZNF711, RHOA, IDH3A, FERMT1, CACNA1D, ATXN7L1, RAC1, DSG3, LRPPRC, RHBDL3, TNFAIP8, SEC23IP, POU2AF2, TOMM6, PHACTR4, EML4, KIAA0513, CDCP1, BNC1, PPP1CB, PDE6B, LUC7L, HS2ST1, SP100, KIAA1549L, CLMN, PTCD3, ATP8A1, LY9, ZNF853, SELENOI, ZNF652, CPSF6, VAX2, FAM117B, MTA2, SP1, SLC30A9, INPP4B, ITPKC, TENT5C, PKDCC, PARM1, HNRNPA3, TP73, KANSL1L, GET1, TRIM9, PHF21B, FBXO30, SIPA1L2, INSR, ZNF585B, ZNF620, SLC7A1, CCSER2, PEX19, ACTL6A, POLR3H, CCDC69, NEMP2, YKT6, SPSB1, FIGNL2, CCDC18, SHTN1, ZNF594, KIAA2013, RCHY1, ST3GAL3, KIF2C, COL23A1, TREM1, PTGFRN, CEP15, ACTR8, SLC1A3, PTAR1, RMND5A, SH3BP2, MAGI1, TMEM121B, ATAD5, ARB2A, HSPA12A, HYOU1, OSGEPL1, RABEPK, TMEM92, SLC60A1, CFHR3, ENPEP, B4GALT6, DNAAF19, TTC28, DACH2, B3GNT9, RTL6, GLG1, PSKH1, CBFA2T2, L3MBTL3, MN1, PHF6, CDKL3, TSHZ3, BASP1, NSMF, SFXN2, HDAC2, PLPBP, SNRPD3, PTGER4, ZNF501, HNRNPLL, CROT, SEC62, GAS7, ADAM22, CPPED1, ANGEL2, MTF2, GPR107, DDX31, SSX2IP, PIP5K1B, ATG10, C17orf75, PLD5, CCDC126, MEDAG, AMPD3, ERG28, IRF4, BMPR1B, CCT3, JARID2, SNPH, GTF2IRD2B, LPAR5, DCAF11, SLA, HS6ST2, PKN1, SPRR1B, ORC2, PERP, RUMY1, CCR7, DCUN1D5, CNTNAP2, RAPGEF3, AGMAT, S100A12, ZNF704, GGCX, ARHGAP11A, BCOR, PURB, DGCR8, RIC8A, USP9Y, SINHCAF, TUBG2, DHTKD1, TMEM87B, LRP3, BMI1, GPN3, RAB5B, MLLT6, FANCD2, PCBP2, ALG9, OPA1, TANC2, TMEM229B, SEC61A1, PABIR3, ZNF24, TGFB1, KDELR2, PINK1, ZIC2, CDC42EP3, ZNF362, ZC3H18, AGPAT4, ZMYM6, POLK, TSPAN5, MOCS1, SHMT1, UBQLNL, TRIM32, HGSNAT, EZH1, EIF4E3, SEMA6D, CAST, XYLT2, ACAD9, MYBPH, TRIM34, DIPK1B, BAIAP2, IGFBP3, TNC, BRCA2, RGS12, ZNF684, PACSIN2, CNTN2, PLK1, DOK1, UBAP2L, APP, IKBKB, SSTR2, LMBR1L, NBN, RAB22A, ARAP2, KBTBD11, TES, KCNIP2, LYPD3, RSBN1L, ZNF253, ARMC8, SPC25, SLC45A3, DCLRE1B, CNST, PMM2, WDR62, RNF152, SELPLG, TMEM150C, ABCC1, RPP30, DYNC1I1, JAK3, XPR1, RBM34, RAB38, MGAT4A, CCT4, EPAS1, DENND2D, IL11, NPLOC4, ZNF181, C1orf198, GPR39, RBP1, E2F6, ATP10D, CDK1, RNF26, SLC25A43, PTGR3, BCLAF3, SH2D4A, DESI2, PWWP2A, CD46, COG6, PAQR8, SLC25A30, SPIN3, TTF2, LUC7L2, RFX2, UBE2D2, FGF1, GOT1, PDE11A, IP6K1, NACC1, PRKAR1A, CACNA2D2, MMP14, SAE1, IL13RA1, UCN2, SERHL2, CLSPN, ARHGDIA, ALG1, LRRC27, MEGF9, SIX4, PWP1, CD84, ARL17A, RBM17, ERI2, FBXL2, STIM1, COXFA4, RFLNB, THRA, HP1BP3, MFAP2, SNX13, ICA1, SAMM50, TESK2, DBF4B, AUP1, SERINC2, FYCO1, MCM9, GTF2IRD2, GBP5, MAP9, BCL9, SERTAD4, LMO4, HLF, SLC6A9, RNASEH2A, PTTG1IP, WDR46, HES2, HK1, TIMM21, DDX18, CRBN, AURKB, MESP1, MAGEE1, RCSD1, MRE11, RNASEH1, SLU7, VAMP7, NOX4, AKAP7, ZNF22, WASL, DOHH, NDUFA1, MAPK7, CPD, CCM2, APPL1, PTPDC1, DACT1, CYP26B1, ADAM17, LIG3, TMED2, TADA2B, ZSCAN26, TMLHE, FMO4, ECT2, EPHA4, FBXO27, HS3ST3A1, ABRACL, MARCKS, PRKCE, UNC119, TPR, DHX34, DBF4, XKR4, ZNF585A, CPSF7, SYT15, TRIM4, IKZF4, NR2C2AP, EIF2B5, TMPO, DLL1, DDOST, NAA50, ST14, PAICS, UBXN2B, MGA, ST6GAL1, TMEM81, PLA2G4C, ABHD12, SKA2, FBXW9, SKAP1, RAB9B, SH3RF2, NAGK, HJURP, CC2D1B, KIAA1143, LRRFIP1, GNB1L, AARS2, RNF19A, AIDA, RAD51AP1, C17orf58, SALL2, VAPB, NAV1, ZNF48, RAD21, COX11, ANKRD13B, MFF, CDH23, SIRT5, NALCN, NIPAL4, MAP3K11, E4F1, ZNF709, NCBP2, PNMA8B, ZNF326, FSIP1, VDR, ZNF454, KLC1, CHPF, XYLT1, NGLY1, PHIP, NOL8, RASAL2, MAP1B, BRPF3, TRIM26, SACK1A, PHLDA1, MBTPS1, GTF2H1, GCSAM, ADA2, ZNF621, INVS, DELE1, SBNO2, ADAMTS9, GTF3C3, SLC27A4, PARD6G, CSRNP3, KIF4A, GFPT1, TRIM24, NDUFS1, MYO16, ZNF100, ICE2, TFEC, ZNF740, RHBDD1, SYVN1, CEMIP, RAD18, SLC16A2, DGKG, SYT6, KCNK6, KCTD7, TAF5, CLCA2, FANCB, HFE, MCM10, FXYD6, DRAM2, RBBP4, DUSP28, CHCHD7, STOM, STAU2, SLAIN2, AP2B1, ZFPL1, MAP2K4, ALS2, BCR, CDK8, JPH1, PCNA, TBC1D2, TTLL12, MTMR2, MESD, SF3B3, PDE3B, WDR17, TSPAN6, SH3BP1, SMIM3, SLC11A2, MGME1, SUDS3, ZNF461, HLCS, ECE2, RASGEF1C, MSH2, MRTO4, APLP2, LIMK2, SLC39A13, DUSP18, DCLRE1C, NFIB, ODF2L, LIAS, GPSM3, DSP, GALNT13, FGF11, TMEM140, SPOCD1, NOB1, RORA, SGK3, NBL1, MSR1, NIBAN1, SASH1, ZNF91, CARD6, SBDS, MEX3A, PSIP1, UNK, IL1RAP, MVB12B, FCF1, HMOX2, FBXW8, SLC22A3, MFAP3, ARL2BP, DLX5, GDPD5, DOP1B, CDKN1A, F2RL1, MYCL, ICMT, FARP1, DCTD, PSMC3IP, HYLS1, ACER3, TDRD7, RPS6KA4, CDCA5, AGAP4, RSPO1, SESN2, RPS6KA5, DNAJC22, ING3, EIF4A2, FZD3, TMEM170B, DGCR2, FAM117A, SCG2, PTGR2, BOD1, AK2, C10orf67, FOXE1, RNF114, KIF5A, MFN2, SPNS1, FILIP1L, RAB11FIP4, SLC38A2, SERPINB8, HDGF, MAFB, CDK5RAP2, ARMCX5, MAN1A1, CCDC150, IQCE, SHCBP1, REEP2, ANAPC16, VAC14, GINS1, POC1B, IL2RB, TAPT1, DNAJC12, MTMR4, SLCO3A1, CAMTA1, CLDND1, SH3TC2, ZNF45, FZR1, HAUS5, GPRC5A, ZNF695, ZNF518B, RBMS3, PRP4K, FAM53C, NRP2, HUNK, MAPKAPK2, AKNA, PYCR3, CCNB1, RPS6KA1, IDH2, SLC25A13, DDX46, SPPL3, CCNE2, PLEKHA7, MGAT2, PPP2R2A, UQCRFS1, PARVA, HOOK3, IL31RA, CBY1, CLEC2D, PCGF6, UNKL, FLNC, WDR37, CLCNKB, WDR91, TP53, MYBL2, CNKSR2, C2orf68, FYRD1, FZD9, GCNT2, DPY19L4, MYO18A, ROBO2, C8orf33, MYOG, FAM120A, LIMD1, NOD1, AQP11, ACP1, KREMEN1, EXOC6, ELF1, EPHX2, JADE1, ZNF502, GIPR, MRPS7, ESR1, TMF1, CARS1, BTRC, SSPN, RCOR2, NOS1, LGALS9C, ENTREP1, PPM1L, CISD1, TRAFD1, MCM4, SLC25A38, SH3BP4, SLC35E2B, SLC46A1, TSPAN14, KYAT3, CHRFAM7A, MSI2, YAP1, SLC6A2, ZSCAN2, CYCS, APH1A, NUDCD3, SLC9A1, MERTK, ZNF875, BICD2, PTCHD1, FAM13B, FBXL17, TMEM169, ASCC2, MICALL1, NFAM1, RAB31, KLRG1, SELENOW, CHMP1A, CKB, CDC42BPA, CDT1, PCDH1, HERC1, NAGA, GPNMB, RSPRY1, SACK1G, EPB41, CCN4, OPN3, BRD3, FOXP2, ASPHD2, H4C8, SHROOM3, SBK1, TRIM58, CMIP, TSPAN18, UPK2, CAPRIN1, SPRED2, IRS1, NDUFA5, SH3PXD2B, CNTF, STUM, RAI1, ACOT11, GLCE, RFFL, DNMT1, THEMIS, MET, SLC15A4, ASAH1, SLC35F1, RAD17, WDR7, EIF4EBP2, SLC44A2, PRRC1, ZFC3H1, TTC8, PLCB1, FOXJ2, ASTN2, FBXW2, SGO2, CCDC125, ZSCAN12, GAS2L1, ZNF536, EML1, RPP14, AHNAK, BRIP1, ITPRIP, SLC25A15, EEIG1, ZBED4, SPON2, CENPL, ADISSP, RBMXL1, TTLL4, GRIN3A, SQOR, PTMS, ZNF84, ARNT2, CDKAL1, DHFR, P3H1, TRA2B, RAB3B, SPAST, TNKS, PDS5B, EXOG, TMEM181, FAM241B, ITGB4, TMEM38B, POLR2D, TUBAL3, GLB1, TCEA3, ERCC8, SNAP91, NR5A2, ZFP3, HDLBP, C1orf162, CDC23, SLC47A1, PDK3, SARM1, NLGN4X, TIRAP, MACROH2A2, PEA15, ZNF665, CD3E, CHL1, PARP16, NUDT3, ANLN, LAMA5, CDC6, ZBTB37, NUCKS1, GATAD2B, SERPINH1, FOXP3, ZNF599, AHI1, SLC22A23, TAF1, SLC22A15, LMNB2, EFS, MAPK11, NIPSNAP2, PPAT, PAK1IP1, DBT, PHLDB1, UBXN2A, OPTN, P4HB, ATOSB, HRH1, SEMA3C, PCGF5, HOOK2, DAP, SLC29A2, CELSR1, IVD, NPTXR, HGS, CPT1B, CENPT, OSBPL11, CHST10, ABHD18, CNR1, ARCN1, ZNF559, STX6, ZNF438, CHRDL2, STOX2, STIMATE, ZNF792, PPP2R3A, ZBTB7A, RSF1, MAP2K7, ASPH, PNKD, LMAN1L, SNUPN, PRKAA1, C1QTNF6, FRZB, BBS12, TBC1D5, NSL1, GNB4, RTKN2, FBXO5, PLD2, SLC38A1, MRPL10, CHIC1, CLDN10, C1orf115, FUBP1, TLE4, DIO2, DHX32, ANKAR, TMT1A, FANCA, TRERF1, NPC1, BLTP3A, CAVIN3, HTATIP2, IGSF9B, ADIPOR2, ZBTB42, GHDC, GDF9, GANAB, DCLRE1A, YPEL1, PDE5A, CKAP2L, GOLGA7B, SCG5, ZFHX3, ADAMTS14, ARL1, CPEB3, TIPE3, TET1, CST6, NELFCD, SUCLG2, KDM2B, FGF14, RGS3, CYC1, ACTR1A, SNRNP48, ABI2, SFT2D3, DAZAP2, PDZD2, SIM2, IL15, GALNT18, SLC38A12, PCSK7, GCSH, NPHP4, AURKA, SNX24, LIN52, N4BP2L1, PLEKHN1, PDAP1, MAPK9, ATP5F1C, ZNF527, IVNS1ABP, DNMT3A, RAB10, PPP2R1B, ANKRD26, CACNB4, KIAA1549, ATPAF1, RNF40, VPS26B, ZNF225, RGS6, WIPF3, SLC30A5, ADAM32, SNRNP200, PCK2, PDSS2, RFC5, ATMIN, SLC9A2, DMKN, ATP5F1B, MTAP, ANKMY2, FBXO25, EGLN1, DTX3L, CYTH1, DENND4A, SUPT3H, SRPX2, TMEM132E, GPAT2, HIP1R, FGFR3, RAB43, RNF2, PDLIM1, SV2B, CARD14, ZDHHC9, ASNSD1, ATXN7L2, PMF1, CCDC9, PFKFB2, GCK, FXN, GIN1, MEN1, INPP5J, PTPN9, LIPE, RIC3, HTATSF1, CD160, PPT1, PTRH2, BEX2, OSGIN2, USP47, TCAIM, XRCC2, GSR, ELF5, SPCS2, HAUS3, TTC19, COL21A1, DIS3L, LMO3, NAB1, MAB21L4, H2AZ2, MEIOC, SKA3, RNH1, AOPEP, CD69, CNBP, TBC1D4, INTS4, FMR1, CNOT12, C6orf141, PAQR4, BDKRB2, TXNRD1, UBR7, PPIP5K2, NAP1L2, SLC4A7, MIA3, ABCC10, ARHGDIG, MCM6, SMARCC1, ZNF552, ARGLU1, PCDHA10, MANBA, ANKIB1, MCF2L2, STARD7, TRIOBP, SPRR2E, RUNX1, ILRUN, DRG2, PCCB, LCORL, CHRNG, TBC1D22A, CEP68, GDI1, MAP3K20, PAM, CASQ2, TGIF1, PIM3, CASK, TMEM192, TSC1, SASS6, CELSR2, ALDH3A1, NEIL3, ZSWIM8, RAB11FIP3, VDAC3, FDX1, LIN9, SLC25A40, FUT1, PDE1C, EPS8L2, MAPKAPK3, MLF1, TTYH2, SMTN, NHSL3, LRP11, DAG1, ZNF280D, SRRM3, AMT, ZNF598, TGFA, CTSO, TENT5B, SAMD12, STAU1, NDUFS4, NDUFB5, TMED5, DHX40, NOL6, WDR5, C16orf54, TEPSIN, MPRIP, SH2B3, CCR2, LIFR, NOS1AP, ATP6V0D1, MAGED4B, ETNK2, HMG20A, REPS2, GPAM, PTPRK, AMPD2, TRPM4, DQX1, DCN, RMP64, GMIP, PIK3AP1, HSD17B4, SYNGR3, CYSRT1, MAGEF1, C1orf226, SP4, DCK, CNOT6, ZNF385A, EFTUD2, NDRG4, ABCC5, AP1M1, WSB2, TSC22D2, NHLH2, PEDS1, QPRT, MAP3K14, LAMB3, RPN2, MAGOHB, ANKS1B, POFUT3, GFM1, GALNT10, KYNU, TMED7, NCS1, CD300LF, VANGL1, GALNT6, EFNA5, ZDHHC17, SMS, SNAP47, UNC13B, ARSD, CASP8AP2, PLSCR3, HMGXB3, RIMS4, NUBPL, ZNF177, THOC3, ZNF239, ESS2, SMARCA2, IFFO2, FSTL4, RABEP1, CASC3, ITGA5, LURAP1L, PHF8, SLC25A24, ARAF, PRTFDC1, DGKA, FBXO21, PDGFA, ARL5A, KIF13B, ZNF768, EEIG2, CNOT10, TLN2, PGM2L1, CD44, MTMR3, XBP1, MYO1D, ST6GALNAC6, RALGPS1, SLC7A5, NEK2, SLC45A4, PKP1, ZNF667, FOSL1, CTDP1, SLC7A2, MAGI2, SPATS2, SHOC2, FOXK2, ATN1, ASTN1, MLXIP, PAK5, PTPRJ, BTNL9, SPTBN4, MDFI, RTF1, CAB39, CAMKK1, RSRC1, RNF166, TXNDC16, NCAPD3, R3HCC1, PABIR2, MKRN2, KCTD11, UBE3B, SLC16A12, COL9A1, CCL13, RIMKLA, ZBED1, RAB11FIP5, INPP5D, MPZL2, JKAMP, CTLA4, SOCS1, WNK3, RPA2, MKI67, PITPNM2, OLFM1, MPHOSPH8, FRAT1, BTG1, ZNF619, COIL, ZNF280B, VAV2, BRWD1, STRBP, PLCG2, SRGN, FBXO10, ATF6, SOX21, ZNF670, DNAJC5, APOE, CYP8B1, GLDN, SYT1, GPR160, KIF14, ZNF611, ALDH4A1, PDZK1IP1, TRIM37, TRIM52, TRIM62, ADAM12, MND1, MYO1E, NMUR1, DCAF5, SUSD5, ATAD2, COQ3, ITGAX, TCF7L1, PELI2, TPX2, STK4, PIK3R3, RAB6B, HIF3A, WWC1, EIF2AK1, TMEM218, TENT2, SOX6, ALDH8A1, TNFRSF21, CDC14B, CPTP, PLEC, CUL3, CYP27C1, RFESD, DZIP1, GABRB2, PLXNB2, C15orf61, ZNF564, STPG1, HACE1, OTUD3, ADAP2, NEDD4L, TNS4, NEK1, NKPD1, ARMCX3, POMGNT2, ALDH1L1, TADA1, CDS2, PIM1, RBBP9, IGDCC4, NAA25, RAD51, SLC8B1, SIN3A, ZC4H2, GPR78, HOXA1, ARHGAP24, ZNF33B, CSNK1D, HNRNPL, KCNS1, SOWAHC, CSE1L, EYS, STAG2, HMGN1, ZNF347, TRIL, CD302, ETV5, FBLIM1, TMX1, CFAP251, RPA1, ELFN2, HOMER2, GTSE1, RUMY2, COLGALT2, PLCB3, SHQ1, ENOPH1, ASB9, CDC25A, GREB1, CYP2U1, PHLDB2, HS6ST1, EGFL8, CCNG1, RPRD2, RTL8A, SLC2A5, ARIH2, NRARP, CCDC28A, SH2D5, SLC31A2, DCUN1D2, FAM76A, TMC8, LRRC4, SCMH1, AUTS2, BMPER, ZDHHC3, CAMSAP3, SGSM3, ATXN3, MOV10, ZBTB33, APH1B, SETD9, ACTR3B, CAPZB, AP3S2, APOL6, RCOR1, PPARD, DUSP15, RHOH, RNF149, MTNAP1, FZD5, TMEM201, LZTFL1, ZFAT, KLK12, SCAMP4, IL21R, PRKRA, COL24A1, C2CD2, MEF2D, WFDC5, CYB5R5, ARHGEF37, MTHFR, KIAA0040, ERBB3, PLPP2, RRM2, ZNF470, USP30, PIGM, PCARE, CEACAM19, ACADSB, ERI1, SCP2, MMP11, RPL36A, BGN, PARD3B, CDK19, KIAA0319L, ZNF664, KCTD21, ZNF507, PRC1, RSBN1, ZNF808, VMA21, STRIP1, GGPS1, ZCCHC8, TRDMT1, GPR137C, UQCC6, PBX1, STK24, NT5DC1, ZNF471, ZNF680, RBM19, SEMA3E, SACS, ABHD10, PAPOLA, CCDC25, HELZ, SLC35E4, RFXAP, GALK2, OSBPL3, SETD5, ABLIM3, OPHN1, TMCO1, GP1BA, GRIP2, BAIAP2L1, IL20RB, ATAD3A, UTP14C, LONRF2, NRL, NNT, LPAR3, CAT, ELP2, CACNA2D3, DVL1, CD59, DUS2, SP140L, OTUB1, USP5, APBB1IP, CAVIN4, GALE, SLC9A5, CDIN1, FGF2, ELAC1, LPIN1, PDHA1, PGCKA1, EEPD1, FBRS, SYT7, CAVIN1, PTPN18, GINS3, ANKRD28, ALDH5A1, NDUFC2, ZNF10, PLIN3, WNT7B, GRAP, MAFK, PXYLP1, DSG2, SPRYD3, TEAD3, ZNF618, RRAGD, FTSJ3, NECAP2, LYRM7, NKAPD1, NUDT17, PRUNE1, CBS, ATP9B, SRGAP2, MDH1, TMEM87A, CD151, DOK4, ANK3, TASOR, VASH1, DNA2, EDIL3, DRC4, NUDCD1, ECPAS, GABBR2, POLDIP3, ZNRF1, TMED4, CHFR, KRT14, CNNM3, CRYBG2, PGAM4, CEP57, PPM1B, WDR12, MITF, SLC35B4, CTH, RCOR3, LBR, NDUFA12, THAP9, ASF1B, MCL1, CHEK1, ABCG4, SHISA5, CAP1, GALNT4, MBNL2, ACOX3, PDCL, PDCD2, GPSM2, APCDD1L, PGF, MISO1, NONO, NRSN2, SMARCD1, DNAJC3, WDR35, MAP7D3, NID1, PSME4, OCRL, ATP6V0A2, UBAC1, DISC1, FREM2, NSMCE4A, CLASP1, HS3ST5, CTSD, COL19A1, CBLL1, BRMS1L, SYBU, AQP10, PTEN, NIN, TRAPPC14, MPP2, KIF15, GINS4, PDIA3, FUT4, PITPNM1, PSMC5, OGDHL, MCOLN2, MEST, VPS53, WNK2, CCNI, PTER, GCC2, DCBLD1, SLC25A23, TPGS2, SNCB, MASP1, CLEC2L, PRODH, GCDH, PLEKHM2, VIPR1, ZNF276, TOMM70, ARRB1, GIPC1, TRNT1, RALGAPA2, KLHL21, DEPDC1B, ZNF76, HNRNPH1, NAALADL2, CAPRIN2, MTBP, SRCIN1, EXO1, SLC37A4, CPT2, PLAG1, FAM110C, FGF13, POLA1, CKAP4, KLHL18, CIB2, MTMR10, FAM120B, BCKDHB, DTL, PMEPA1, MRPL35, PATZ1, PTGDR2, SMAD2, PRKCD, CXCR4, CC2D1A, FCGR3B, ZWILCH, ABCD1, RCBTB2, SLC25A42, OAS1, PIPOX, ZNF367, THSD4, CD276, GGA2, CLCC1, PTK7, ADCYAP1R1, BRCA1, PFN2, LRPAP1, P4HA3, GLRX3, EDRF1, TOP2A, NT5M, L2HGDH, CBX7, MYEF2, ARSG, ENOSF1, RFTN1, POLD3, STX4, CENPU, CYP4F12, LRP6, PENK, ACSS1, AGTPBP1, CCNI2, TMEM63B, GDF11, NACC2, EPB41L4B, CCDC50, NAIP, PTGER2, PPM1G, ERG, PLEKHB1, BCL2, FXR1, ADAM23, PYGB, THEM4, GRB10, SCLT1, PECAM1, FJX1, CYP20A1, TMEM52, KIF1B, FAM169A, SLC17A5, TECPR2, CASP2, TMED10, DENND1A, RAD54L, GPR137B, NKIRAS1, FAM89A, CBX2, DUSP14, NUMB, TSTD2, GNAS, STMN1, RDH14, FOXD3, CD2, OSBPL6, DYRK1A, YIPF5, FERMT3, KSR1, KCNMA1, GPD1L, MCPH1, C4orf46, SPATS2L, IGSF8, CYB5R1, VPS37D, XTBD1, SEMA4F, ZNF396, SLC38A6, GDPD1, CLDN14, ADGRG3, EYA2, PHF10, ITGAM, NDEL1, DGKH, C5orf22, NDFIP2, DNAH5, EPN1, ENKUR, SCAI, PIANP, HSP90B1, HPS1, MAD2L1, GLRX5, MAN2A2, SMC4, C6orf89, SPATA33, MTMR12, STXBP4, PTCH1, RBFA, PDIK1L, OSBPL1A, SURF4, KCNA6, YAF2, CHN2, ZNF14, SLITRK6, RADIL, DBR1, CACNB3, TMEM25, SRGAP3, AMZ2, RHBDF2, GJD3, MAP4K2, TMEM161B, SHANK2, ATAD2B, INTS13, RAVER2, ATP6V0C, TFDP2, PLGLB2, RBM38, TFCP2L1, PAXIP1, HECA, TOLLIP, RAD1, NAA15, ESCO1, SLC45A1, HYCC2, SYTL3, CHPT1, ZNF568, GJA4, GLOD4, CCDC141, TRAIP, CDK6, GMCL1, DDHD2, ZNF512, CA12, WASF1, PPIF, RSL1D1, FAM174B, SMC2, CYTH3, KCTD20, KIF13A, DCP1A, FBXL19, GPR180, FAM3B, TM9SF2, SUMO3, TBC1D15, BUB3, NFIA, PRSS21, NLN, DNER, SKA1, ALDH7A1, SNRNP40, ARRDC2, HSD17B1, PDPN, ABCA3, FRAS1, PRR11, NR3C1, SEMA3A, MAPK4, PCBD2, RAB3A, NDUFA7, KLK5, ARHGEF4, SLC35F2, NT5C2, PCGF3, AGAP1, SLPI, TSPYL1, SPRR2A, SMPDL3B, NBEAL2, RTL5, LYSMD4, TRIM68, QRICH1, MXD4, SCCPDH, LPAR2, TMEM9B, DNAJC27, LMNA, CCNK, LMBR1, GNA12, MRPS27, LOX, CX3CR1, KIAA1328, ENG, EID2B, UQCRB, LEMD2, USP6, LRP1B, DBNDD2, CILK1, GRSF1, FAM107B, DIPK2A, ZNF747, KCNA1, MRPL30, PCMTD2, KALRN

Column: 12859_2016_1219_MOESM1_ESM.xlsx-KICH-mRNA
Genes (797): CBX2, CCDC150, CCDC142, DNAJC12, STEAP2, CELSR2, OGG1, IL17RE, MORN3, TSLP, TSSK6, KLHL3, IL1RAP, RIPOR3, RTN2, MINPP1, PTPN9, SEMA3B, GSTM2, GMPPA, ERBB3, TRIM45, ATP5IF1, RAB25, SETD4, TTLL5, ZYG11A, RGL2, RTKN2, LMO4, SNRNP27, MPZL1, CIDEB, SLC4A7, MDM4, DCPH1, CREB3L4, STX16, FBXO28, SLC30A7, SLC2A1, PPP3R1, RRAS2, ANP32E, FMO1, RASGRF1, FLOT1, METAP2, KCTD17, ST7, FAM216A, PDGFC, ADGRL2, DARS1, SUCLA2, RUFY1, N4BP3, GLDN, IL11RA, SMIM24, ZNF69, GCN1, TBC1D1, THBS4, IL10RB, ALDH4A1, CSRNP3, RHOBTB1, PTTG1IP, SLCO2B1, TFAP2E, TMEM33, SUCLG2, DHX30, RAD18, ATMIN, SLC25A3, PCYT1B, RAD1, GDI1, RAB11FIP3, GALNT18, TMEM45B, DNAH17, AOPEP, MYL3, TSPAN14, GLG1, L3MBTL4, SPATS2L, TJP1, FOXQ1, PIK3R1, EIF4E3, PPT2, BIN1, TIMELESS, PTGFR, MYEF2, ABCG4, PDHA1, SGK3, SUSD6, HOXD11, CASC3, DNAJC10, IER5L, PRAF2, GALNT10, UNK, ASPH, MYO5B, GRIN3A, CCDC51, GREB1L, FZD9, HAUS5, GABRA2, ANKH, VASH2, NSL1, DHCR24, DHTKD1, SLC68A1, ZRANB2, VOPP1, PCARE, GPR180, PKDREJ, FBXO21, CARD6, DHH, TNFSF13, FGF13, XYLB, RAB3IP, SNX19, FOXP1, CEP72, TRIM46, MED31, PRF1, ODF2L, ATR, MLPH, TMEM267, GFER, TMEM220, TEX264, PNMA2, MARK2, TNS1, FAHD1, EPB41L4A, IFT81, COL4A4, SLC15A2, EFHC1, RUNDC1, EIF4G3, APLP2, RASSF4, RADX, IGF2BP1, HECTD2, MASP1, ATXN7L1, ARHGAP32, CR1, PTPRJ, RHOD, TMEM169, CFAP44, SPDYE1, ZNF334, TUBD1, PSD4, SEPTIN4, KIAA0513, SLC26A4, SLC8A1, GALK1, CIAO1, ASB8, FAM161A, TTBK1, DTNA, PFKFB4, PHACTR1, MFSD11, PNMA3, LGI2, TEX14, SKA2, SANBR, ZNF776, JRK, CHST6, GOT2, C8orf34, TXN, GPATCH2, SLC2A13, MEGF8, TTC7A, TRIT1, SMYD5, HMGCL, AMIGO3, GDAP2, PHLDB1, SCRN1, ST7L, PPP1R13B, MYO3B, KAT5, SIKE1, AGMAT, TSPAN3, TRIM52, NUP43, NEMP2, TSEN2, DNM3, NAV1, SAMD5, POPDC3, TMTC2, UBN2, RABIF, GLB1L2, SAMD12, DDX52, SEMA6D, ITPR2, ZNF490, PDSS1, ATAD2, PSMD5, CACNB4, ARRB1, NFATC3, SORT1, ACSS3, SLC35D2, GAS7, MPP3, PVR, RPGRIP1L, PRDM4, RSAD1, GLB1L3, PDE4D, UGT1A6, CAMK2G, SPOPL, PPP1R9A, SSU72, SLC6A12, ASCC1, LOX, GRIP2, PLEKHH1, NT5E, KIF3B, AKR7L, HAT1, PPIL1, ITGB8, TMPRSS2, PRR5, SETDB2, EID2B, PDZD7, RNASEH2B, PIK3R3, WHR1, NOL3, ATAT1, NKAIN1, ZFYVE1, RAD51C, CLDN16, DPP10, ZDHHC8, POFUT2, IRAG1, FADD, CCN1, C19orf12, TYW1, YAF2, DNAI4, THY1, DSP, ETV5, GRHL2, IBTK, DNMT3B, CNPY4, SLC35E2B, ACTN4, GEMIN6, PRPSAP1, GGT6, ECT2, BAK1, EYA2, ADH6, ATP6V1B2, KHDC4, CCNP, ABRACL, OMA1, SORD, OXTR, CFAP298, PFN4, SHISA4, UBE4A, STYK1, CCDC171, PDPK1, KDELR1, ATP1A1, SH3KBP1, TRIB3, KCTD21, CENPO, SH3BGRL2, MGME1, SNRK, SCG5, ELMOD3, CDR2L, ZNF784, SIK2, E2F3, TRIM9, TNPO2, UBQLN4, RASSF2, TTC23L, ESPL1, ILDR2, AGO3, NT5DC3, ARHGAP29, ASS1, CNPY3, SLFN13, TMBIM1, UCHL5, INSR, DMC1, RPS6KL1, ENTPD7, MAK16, HOXB9, FXR1, CECR2, ADAR, DLG3, PAX8, SPSB2, RNF144B, NUDT3, DOCK11, TRIM14, PADI2, NPNT, ABCC6, MAPK4, YIF1B, EMID1, NSMCE3, CERKL, ALG6, IMP3, NRXN3, MXD4, IRX3, C2CD4A, TPMT, CPNE1, PKD2, TOP3A, PROM2, MET, TMPPE, RUNX1, KRCC1, SPG7, PTK6, SRSF11, BCL2, ANKRD23, APCDD1, ICA1L, RTTN, PPARGC1B, HGS, SCN11A, ODR4, HSPA12A, GATAD1, ZNF311, PDK1, ATXN7L3, PIGR, AMPH, CEP97, ABCA3, AR, TRPC6, DHRS1, ECE2, CCDC77, SPTBN4, TRDMT1, PNRC2, FHDC1, MYLK3, YPEL1, SMAD2, ZFP37, SLC39A14, EXOSC1, MTHFD1, NSF, TRIM5, WDFY1, HCN3, RHOT1, AIF1L, SCYL3, SHMT2, TNKS2, PLEKHG2, ZSWIM4, POLR3E, PARVB, AIDA, ZSCAN2, DGKZ, DYNLT2, PRPSAP2, KLHL14, DEPDC1B, OGFOD1, TTC38, DOHH, GART, TNFSF12, NUDT16, PIGC, ANKRD10, ROBO3, CDKL2, USP24, ST3GAL2, PAK1, CLINT1, LDLRAP1, SGIP1, TUBA1A, CEACAM21, BNIP3L, CUTC, GPRASP3, PIP4K2A, PCGF6, SLC5A6, ABT1, RB1, ZNF620, STUM, GCNT2, ZNF738, OSBPL3, RAD54L, CDS2, TMEM150A, ATAD2B, UBTD1, GTF2H1, ST3GAL1, PHYHIPL, SLC30A8, ALDH3B1, FYCO1, SPRY3, H3-3B, SAMD3, CCL28, ACACB, CCDC74B, SNTA1, ELOVL5, TRIM63, NUDT4, ELP1, PRR3, UBAC2, STK40, MATR3, POFUT4, PDXP, TRPM3, HES2, RNF146, GCNA, OLR1, KL, RIOK1, CDCA7L, NFS1, OSBPL6, ZFP36L1, PFKFB3, CCDC6, RUFY2, CCBE1, FTCD, DOCK8, TSPAN9, CHODL, CFL2, UGT1A9, TMEM79, SYNE2, RNF24, S100A6, CAMK2A, GLOD5, MXRA8, PACSIN1, MAFB, UNC5D, GLO1, SACK1A, PGGT1B, SLCO3A1, DCAF17, CNP, KRT19, POU2F2, DSG2, LYSMD1, PRCD, MUC15, LDAF1, PANX2, CFAP92, SAXO2, MCF2L, ILDR1, MGAT5B, ZER1, PHTF1, ATG2B, MNT, YTHDC1, CLIC4, ADM2, FGFR4, IPO9, CLEC16A, SAPCD2, TMEM63C, IQSEC2, C15orf62, FUT8, NPC2, MATN1, GABRG1, DAGLA, FAS, KIZ, VDR, RFWD3, RNF152, PREPL, VWA5A, GRB10, TK1, CLIP2, CLUL1, CDH15, DYNC1LI2, AGXT2, SMIM3, OTUD7A, CAMKK2, GPAT4, CTSB, RMND1, CNIH3, PPP1R3F, MBP, CSDE1, RAB27A, HOXD10, PDCD11, STK32C, CDC25B, APCDD1L, CCND3, ZNF326, MFNG, TRIM59, RHOBTB2, EIF4EBP2, STK32A, CPT1B, ALDH1B1, SNX2, DAB2, TSPAN8, ANAPC7, DUSP4, CASP10, ACSF2, DNASE1L2, FOXO1, PNPLA3, RASA4, TAX1BP3, PPME1, DNAH6, NAV3, RNF157, SEC61A2, HDDC2, NUP93, CDC14A, IYD, JADE1, PLOD2, ENO2, YKT6, GDPD1, MME, NFATC4, ACSS2, AGPAT4, CRIPT, PXMP2, MIA3, VRK3, ARAP1, OTULIN, SLC35F3, CUX1, STRIP2, SLC71A2, FBF1, TOLLIP, IRX5, PDLIM5, DHRS13, MCM3, IL32, MUS81, MBNL1, FCHSD1, CA12, MORN1, TBL1XR1, ZC3H8, CTNNBIP1, PDE4DIP, RBPMS2, CLSPN, CGREF1, C1orf115, TMUB2, ATPAF2, WDFY2, PAX6, LAMC1, CPSF4, PCDHGA9, RHPN2, MSI1, ATP1B1, ORAI2, TMEM176A, PDLIM2, NHSL3, ALDOC, PPIL6, SLC12A6, DSN1, DIDO1, TBCK, COASY, GK, LPIN2, RAB6B, SENP3, ESYT1, PLEKHG7, THAP3, ITGA10, TMEM97, PKIB, STIM1, PPT1, TIMCC, FAM20A, TAF1D, BRWD1, XPR1, ZCCHC4, ZDHHC16, PARN, ITPRIPL2, SLC5A10, ABCA13, ARPC1B, SLC43A3, MAN2A2, BCL2L2, SYNGR3, PEG3, KCNJ12, ARHGEF5, RPA2, CDKN1C, HNF4G, STKLD1, STX12, METTL8, TSPYL4, KCNAB2, ADAP2, SPAG17, TAF1C, KIF13B, PLEKHA8, SHF, CCDC85C, UBE2G1, STX3, ARL17A, PKN3, TTL, ZFTA, AKAP13, LDAH, CHERP, VSIG10, WARS2, ZDBF2, NRM, WNK4, ERLIN1, KCTD15, RAB11B, MYO5C, ALDH18A1, IDS, PEG10, SLC3A1, CDNF, TTLL6, HTR1F, PRPF3, NSD2, SLC8B1, ZDHHC3, ARHGEF3, SNX30, RTKN, ERBB4, MXRA5, ZNF217, SYTL4, MBOAT1, ZNF300, PRLR, HTRA1, UBE2E3, COIL, EEF1E1, PPM1E, BRME1, TLCD3A, TDRKH, SSBP2, P3H3, NT5M, NHERF1, IFT88, HSPA4L, BMPR1A
